Paper: PMC3836776 (part 12 of 16)
Source: Rummagene, which extracts columns of genes from supplementary tables. Genes are given as human symbols even where the study used another organism, and not in the table's order.

Column: pone.0079886.s007.xlsx-Downregulated_miRNAs-Unnamed_35
Caption: **Data S7**  List of predicted targets of differentially regulated miRNAs using miRecords and Targetscan software. (XLSX)  Click here for additional data file
Genes (33): ARID4B, BCLAF3, BNC2, BSN, CDON, CEP41, DENND6A, DGCR2, DNAJC6, DNER, EIF4G2, ERC2, FIZ1, G3BP2, GLYR1, HNRNPA2B1, IKZF4, LRCH2, MSI1, NOL4L, NPR3, PCDHAC1, RBBP6, STAG2, STOX2, SYT2, TAB3, UBE2D3, UBE2NL, WFIKKN2, XIAP, YBX1, ZFPM2

Column: pone.0079886.s007.xlsx-Downregulated_miRNAs-Unnamed_36
Caption: **Data S7**  List of predicted targets of differentially regulated miRNAs using miRecords and Targetscan software. (XLSX)  Click here for additional data file
Genes (31): AGAP3, AKIRIN1, ARPP21, CAMKV, CLDN11, DAB2IP, DCUN1D3, DDHD1, DPP10, ELAVL2, EYA4, GNB1, GRN, INO80, KIF11, MBNL2, MYO18A, OR7D2, PCDHAC2, PLAGL2, ROCK1, SFXN2, STK40, TEX30, TOMM20, TRIM33, UBE2G1, WDFY3, ZNF106, ZNF607, ZNF608

Column: pone.0079886.s007.xlsx-Downregulated_miRNAs-Unnamed_37
Caption: **Data S7**  List of predicted targets of differentially regulated miRNAs using miRecords and Targetscan software. (XLSX)  Click here for additional data file
Genes (31): ARRDC3, CCDC117, CDIN1, CHKA, CLVS2, CMTM4, CPEB4, CSMD3, DLX2, FAM117B, FLRT1, FRMD6, GATAD2B, HMGCS1, KLF11, LRATD2, MOCS1, NFAT5, NGFR, NR4A2, PER2, QTMAN, RALGPS1, RIMS3, SLCO4C1, STX12, TAFA5, USP15, VDR, WASHC4, YARS1

Column: pone.0079886.s007.xlsx-Downregulated_miRNAs-Unnamed_38
Caption: **Data S7**  List of predicted targets of differentially regulated miRNAs using miRecords and Targetscan software. (XLSX)  Click here for additional data file
Genes (32): ABHD17B, AGO3, ASH1L, C12orf43, CLEC3A, CUL5, DESI1, EDNRA, FAM107B, GABRA1, GOLGA1, HAPSTR1, HIC2, HNRNPA2B1, HOXD3, KDM2A, KIAA0232, MOBP, MSX2, MTSS1, NFIB, NSMAF, OIT3, OLIG1, PLXNB1, REEP1, RUSF1, SAMD8, SINHCAF, VEZF1, ZC3H12B, ZFHX4

Column: pone.0079886.s007.xlsx-Downregulated_miRNAs-Unnamed_39
Caption: **Data S7**  List of predicted targets of differentially regulated miRNAs using miRecords and Targetscan software. (XLSX)  Click here for additional data file
Genes (32): AP2M1, ARPC5L, ATP1B2, BRD2, CACNB2, CLSTN3, DLL1, DYRK2, EPHA8, FOS, GLIS3, GNPNAT1, H3-3A, IGF2BP1, INO80, KCNS2, KCTD18, MACROD2, MCU, MEX3C, MTPN, NHLH2, NREP, PIGU, PSMA1, RHOU, RIPOR1, SDE2, SH3PXD2A, STC1, TMED10, ZNF652

Column: pone.0079886.s007.xlsx-Downregulated_miRNAs-Unnamed_40
Caption: **Data S7**  List of predicted targets of differentially regulated miRNAs using miRecords and Targetscan software. (XLSX)  Click here for additional data file
Genes (33): ALG2, ARHGEF10, ATP8B2, BCL2L1, CASKIN2, COL5A3, DMXL2, EPHB1, ERBIN, FAXC, GNB1, GOLM2, HECTD2, HMGB3, ITGA9, KCTD16, KHDRBS1, KLF12, LHFPL2, LRRK2, MYO5A, NUFIP2, PRRG2, RBAK, RETREG3, RWDD3, SASH1, SLC5A3, SLITRK5, SOX11, STK40, TENM1, TMEM63C

Column: pone.0079886.s007.xlsx-Downregulated_miRNAs-Unnamed_41
Caption: **Data S7**  List of predicted targets of differentially regulated miRNAs using miRecords and Targetscan software. (XLSX)  Click here for additional data file
Genes (33): ADIPOR2, ATAD2, ATF6B, ATXN1, BEND4, BNC2, BTBD10, CAB39, CNOT6, ESRRG, FAM53C, GULP1, HIF1AN, HLF, KCNAB1, KHNYN, LATS2, LCOR, NAB1, PAK2, PCDH9, PRRT1, PTPRD, SCUBE3, SF1, SH3BP4, SP1, SPSB4, STAG2, TNPO1, TRAPPC8, ZFYVE28, ZNF257

Column: pone.0079886.s007.xlsx-Downregulated_miRNAs-Unnamed_42
Caption: **Data S7**  List of predicted targets of differentially regulated miRNAs using miRecords and Targetscan software. (XLSX)  Click here for additional data file
Genes (31): ACER3, ADISSP, AFF4, BCL6, CACNA2D3, CNR1, CPEB4, CREBZF, DNAJC21, ETS1, FBXL22, FBXO34, HCN4, HIVEP2, HOXB3, LDB2, NAA15, NECAB3, NUFIP2, PRKCE, PRSS8, SEZ6L2, STARD13, TNRC6A, TOGARAM1, UBE2G1, USP31, WDR37, WDR47, ZEB2, ZRANB1

Column: pone.0079886.s007.xlsx-Downregulated_miRNAs-Unnamed_43
Caption: **Data S7**  List of predicted targets of differentially regulated miRNAs using miRecords and Targetscan software. (XLSX)  Click here for additional data file
Genes (32): ABCA1, ADGRL3, ASAP2, ATP2B1, BACH1, BAP1, CALB1, CREB5, CTNNB1, DENND10, DNAJC7, FAM13B, FGF13, FIGN, GRHL1, HECW2, HSPA12A, IL17RA, KLF12, MACIR, MAP3K8, MTMR4, MYCN, NLGN4X, PAFAH1B1, PTCH1, PTEN, THEM4, TMEM150A, TPST1, VEZF1, YES1

Column: pone.0079886.s007.xlsx-Downregulated_miRNAs-Unnamed_44
Caption: **Data S7**  List of predicted targets of differentially regulated miRNAs using miRecords and Targetscan software. (XLSX)  Click here for additional data file
Genes (31): ACSL4, AFTPH, ARK2C, BCCIP, BCL6, CALM1, CAP1, COG6, CYB561D1, DIAPH2, DNAJB12, E2F4, EIF3J, EPC2, FAM135B, FRYL, GATA5, IKZF2, KCNMA1, LNPEP, MAP4K2, MKRN1, NFYB, PAPPA, RAD23B, SLC7A11, SMAD2, SYNJ1, UBE2G1, UBTF, WRNIP1

Column: pone.0079886.s007.xlsx-Downregulated_miRNAs-Unnamed_45
Caption: **Data S7**  List of predicted targets of differentially regulated miRNAs using miRecords and Targetscan software. (XLSX)  Click here for additional data file
Genes (29): AKTIP, ARNT, BAZ2B, BCLAF1, CA10, CAMK2G, CYP4F22, DLG2, DNAJC24, DYRK1A, EMILIN2, GABBR2, GPR85, HACE1, ITGB3, KBTBD8, KCNN2, KIF1C, LPP, MBNL1, MLST8, OSBP, PICALM, RNF11, SYN2, TGDS, WNK3, YWHAQ, ZNF280B

Column: pone.0079886.s007.xlsx-Downregulated_miRNAs-Unnamed_46
Caption: **Data S7**  List of predicted targets of differentially regulated miRNAs using miRecords and Targetscan software. (XLSX)  Click here for additional data file
Genes (31): ATG5, ATP2B2, BAZ2A, CASC3, CDCA7, CEP350, DPYSL3, EFNB1, EGR1, EMX2, GFRA2, GRIA2, HOXB8, KCNN3, KLF4, KLHL42, MAPK1, MBD2, MEF2C, NFASC, NIPA1, NKAPD1, PPIB, RPRD1A, RUNX1T1, RYR1, SMG7, SRPRA, TNRC6B, TTL, ZDHHC23

Column: pone.0079886.s007.xlsx-Downregulated_miRNAs-Unnamed_47
Caption: **Data S7**  List of predicted targets of differentially regulated miRNAs using miRecords and Targetscan software. (XLSX)  Click here for additional data file
Genes (29): ACVR1, ATP2C1, BAMBI, BHLHE22, CEMIP2, CLEC2D, CLIP3, CTDSPL2, CUL1, DYRK1A, EIF2S1, EPHB3, G3BP2, GPR158, HIC2, HIF1A, KCNA7, KCNE5, KCNS2, MAPKBP1, MAT2A, MBNL1, METAP2, MIDEAS, PBX1, PPP6C, PRKD3, RYR2, TRMT5

Column: pone.0079886.s007.xlsx-Downregulated_miRNAs-Unnamed_48
Caption: **Data S7**  List of predicted targets of differentially regulated miRNAs using miRecords and Targetscan software. (XLSX)  Click here for additional data file
Genes (32): ABCA1, ABCG4, ACBD6, ACIN1, AHCYL1, AXL, BRINP2, CNP, COL1A2, DCAF4L2, EFNB1, FAM76B, FMR1, GSKIP, HLCS, HMGB1, ITGA5, KCNJ4, KHDRBS2, KIAA0319, LPIN1, MCRIP2, METAP2, MSI1, MTF1, NAP1L5, PRRX1, RELCH, SARM1, SCAMP5, SEMA5B, TUSC2

Column: pone.0079886.s007.xlsx-Downregulated_miRNAs-Unnamed_49
Caption: **Data S7**  List of predicted targets of differentially regulated miRNAs using miRecords and Targetscan software. (XLSX)  Click here for additional data file
Genes (31): ABHD6, ADCY6, AKIRIN1, ANKRD13A, ARK2C, ASIC2, BCL11A, CEP350, COL11A1, DNAJC6, ELAVL3, EMC7, F13A1, FAM13C, FHIP2B, G3BP2, GABRB2, HNRNPD, HNRNPK, KLHL13, KREMEN2, MTERF4, MTSS1, NDEL1, RSBN1, SEMA4C, SH3RF1, SLC44A1, TRIM14, ZBTB18, ZBTB4

Column: pone.0079886.s007.xlsx-Downregulated_miRNAs-Unnamed_50
Caption: **Data S7**  List of predicted targets of differentially regulated miRNAs using miRecords and Targetscan software. (XLSX)  Click here for additional data file
Genes (30): AEBP2, ANKRD13C, ANKRD28, AP3S1, APPBP2, BCL9, C1orf21, COL6A3, DVL3, ENPP4, ETS1, GJA3, GNAI2, GPAM, GRIA3, HCN1, HOXC10, LARP1B, MAL2, MIEF1, NAA15, NCKAP1L, NCOA3, NRP2, OTUD4, RCN2, RETREG2, SLC9A1, SLITRK1, VSX2

Column: pone.0079886.s007.xlsx-Downregulated_miRNAs-Unnamed_51
Caption: **Data S7**  List of predicted targets of differentially regulated miRNAs using miRecords and Targetscan software. (XLSX)  Click here for additional data file
Genes (31): ACADSB, AMPH, ARF3, ARID1A, ARSB, C11orf58, CCNT2, CLCN5, CRAMP1, DIPK2A, EED, EXOC4, GBP4, GLCCI1, GRM8, HOXC4, NAV2, NDEL1, NFIB, NHS, NIN, OGT, ONECUT2, PGCKA1, RAPGEFL1, SCRT1, SMAD7, SMPD3, SOBP, SOX12, YPEL5

Column: pone.0079886.s007.xlsx-Downregulated_miRNAs-Unnamed_52
Caption: **Data S7**  List of predicted targets of differentially regulated miRNAs using miRecords and Targetscan software. (XLSX)  Click here for additional data file
Genes (32): ARID1A, ARID4B, ARK2N, ATOH7, ATP2B4, BCL11B, BCL6, CACNB2, CALU, CDC40, CSNK1A1, CYB5D1, EPB41L3, HNRNPK, ISL1, KBTBD8, MARK1, MOSPD1, NIPBL, NKRF, NLGN1, NUS1, OXR1, PACSIN1, RABGEF1, RIMKLB, SEC24C, SOX4, ST6GAL1, STMN1, TMEM121B, UHRF1

Column: pone.0079886.s007.xlsx-Downregulated_miRNAs-Unnamed_53
Caption: **Data S7**  List of predicted targets of differentially regulated miRNAs using miRecords and Targetscan software. (XLSX)  Click here for additional data file
Genes (31): ARRDC3, ATRN, BRSK1, CAMTA1, CARM1, CDK17, CLIP3, CSNK1A1L, ERC2, FAM131B, FAM135B, HOXA11, ITGA6, LHX6, NPAS3, NTN4, OPCML, PABPC1, PATZ1, PCDH10, PI15, PLEKHA1, RELCH, SEZ6, STARD10, SUCO, SULT1C2, SYNPR, SYT9, TEAD1, TMT1A

Column: pone.0079886.s007.xlsx-Downregulated_miRNAs-Unnamed_54
Caption: **Data S7**  List of predicted targets of differentially regulated miRNAs using miRecords and Targetscan software. (XLSX)  Click here for additional data file
Genes (31): ATP2B1, BET1, BRWD3, CASKIN2, CBL, CDK13, DDX3X, DNAJB12, ERRFI1, HNRNPC, IER5, KCTD1, KDM2B, LPGAT1, MTMR9, NPAT, NUP153, PAXIP1, PCDH9, PELI1, PLXNC1, PPP3R1, RANBP9, RNF10, RNF185, SGCZ, SYNC, SYNGAP1, TET1, TFAP2B, TMEM161B

Column: pone.0079886.s007.xlsx-Downregulated_miRNAs-Unnamed_55
Caption: **Data S7**  List of predicted targets of differentially regulated miRNAs using miRecords and Targetscan software. (XLSX)  Click here for additional data file
Genes (28): ADAT2, B4GALT2, BLCAP, BTBD3, CASQ2, CDC42BPB, CHODL, CNN3, DAG1, EP400, EXT2, IGSF11, NR3C2, OTUD4, PFKFB2, PHF20L1, PLAGL2, PLOD1, PPM1B, SLC17A5, SLC7A6, TLX3, TOB1, UBE2W, ZBTB5, ZNF585A, ZNF800, ZNF823

Column: pone.0079886.s007.xlsx-Downregulated_miRNAs-Unnamed_56
Caption: **Data S7**  List of predicted targets of differentially regulated miRNAs using miRecords and Targetscan software. (XLSX)  Click here for additional data file
Genes (30): ADCY9, AKIRIN1, BCL6, BOLA2, CDH9, CDK5R2, CNOT2, CYTH3, DBI, DYNC1I1, ETF1, FBXL2, HECTD1, HEPACAM, INSIG1, JOSD1, MIEF1, NAA25, NAPEPLD, NUP153, OAZ1, PHF21A, PIK3R1, PLCD4, PRKACA, SLC1A2, URM1, UVRAG, ZIC3, ZNF507

Column: pone.0079886.s007.xlsx-Downregulated_miRNAs-Unnamed_57
Caption: **Data S7**  List of predicted targets of differentially regulated miRNAs using miRecords and Targetscan software. (XLSX)  Click here for additional data file
Genes (32): ATXN7L1, CABP7, CDR2L, CENPB, CNOT6, DCX, DPP10, DSTYK, EPS8, FAM171A1, FBXO46, FMOD, FXR2, JUNB, KMT5B, KRR1, MARCKSL1, NRXN1, OXSR1, PAXIP1, PHF21B, POU2F2, PPP1R15B, PTK2, PUM2, SLC35A3, SMG6, TCEANC2, TRAPPC8, VASP, WNT3A, ZNF219

Column: pone.0079886.s007.xlsx-Downregulated_miRNAs-Unnamed_58
Caption: **Data S7**  List of predicted targets of differentially regulated miRNAs using miRecords and Targetscan software. (XLSX)  Click here for additional data file
Genes (31): BCL11A, BCL11B, CACHD1, CACNG4, CHST11, CPEB4, CREBBP, CRIM1, DICER1, FKBP1A, FOXC1, FOXJ3, GAB2, IPO5, MYT1L, N4BP1, NFIL3, PAFAH1B1, PMP22, PPP1R14C, PPP2CA, QKI, RAP1A, RARA, ST8SIA2, STMN4, SUN2, TMEM248, WNT1, ZBTB33, ZNF367

Column: pone.0079886.s007.xlsx-Downregulated_miRNAs-Unnamed_59
Caption: **Data S7**  List of predicted targets of differentially regulated miRNAs using miRecords and Targetscan software. (XLSX)  Click here for additional data file
Genes (30): ABCE1, ASXL1, BCLAF1, CACNA2D2, CALM1, CIT, CSNK1G1, DDX3X, DLGAP2, FAM221B, FOXP1, GALNT17, GPAM, LOXL1, MMP1, MTERF4, NEBL, PCYOX1, PIKFYVE, POLK, PPP1R12A, RAB5A, RAB7A, RAP1B, RNF141, SASH1, SUCLG2, SYT1, TMC1, ZFP1

Column: pone.0079886.s007.xlsx-Downregulated_miRNAs-Unnamed_60
Caption: **Data S7**  List of predicted targets of differentially regulated miRNAs using miRecords and Targetscan software. (XLSX)  Click here for additional data file
Genes (29): AMD1, ATP6V1H, CALR, CAMKK2, CLK2, DLGAP3, DNAJC10, DNAJC19, GABRB2, GLP1R, GRIA2, KIF1B, MAP2K4, MEX3C, NEUROD2, PFN2, PPAT, PSD3, RARG, RNF38, RPS6KA1, SATB2, SKAP2, TCF7L1, TMSB10, TRAK2, VAPA, ZFC3H1, ZNF281

Column: pone.0079886.s007.xlsx-Downregulated_miRNAs-Unnamed_61
Caption: **Data S7**  List of predicted targets of differentially regulated miRNAs using miRecords and Targetscan software. (XLSX)  Click here for additional data file
Genes (30): AGAP3, ASB13, CAV2, CDC26, CLASP2, CLPP, DNAL4, EAF1, EGR3, FBN1, FGFR2, GCC2, GOLGA6B, HMGXB4, MYO1C, NR3C2, PDS5A, PKNOX2, QKI, RYBP, RYR2, SATB2, SEMA3A, SFRP2, SLC16A1, SRGN, UBE2W, UBFD1, YOD1, ZBTB47

Column: pone.0079886.s007.xlsx-Downregulated_miRNAs-Unnamed_62
Caption: **Data S7**  List of predicted targets of differentially regulated miRNAs using miRecords and Targetscan software. (XLSX)  Click here for additional data file
Genes (29): ADAMTSL3, AGO2, B4GALT5, BNC2, CBFA2T2, CDC27, CNN3, CNOT6, DOCK9, DUSP6, EI24, FAM177A1, FOXC1, GLCCI1, GOLGA6A, KDM4C, NFIB, NR4A2, RAP1A, RTF1, SEL1L, SEMA4B, SHC2, SHOX2, SLC9A9, SMAP1, YWHAG, ZC3H11A, ZNF638

Column: pone.0079886.s007.xlsx-Downregulated_miRNAs-Unnamed_63
Caption: **Data S7**  List of predicted targets of differentially regulated miRNAs using miRecords and Targetscan software. (XLSX)  Click here for additional data file
Genes (29): ADAMTS3, AGO4, BCL2L1, CDC14B, CDC42EP4, CEP44, CNOT2, COL4A4, EDEM1, EIF4E3, FNBP4, GLIS2, GOLGA8A, ITPRID2, KIF2A, NNAT, OXR1, PDS5B, POLQ, REPS2, SEMA6D, SIX4, SMURF1, SNED1, SOCS4, WAPL, XRN1, ZMYM4, ZNF652

Column: pone.0079886.s007.xlsx-Downregulated_miRNAs-Unnamed_64
Caption: **Data S7**  List of predicted targets of differentially regulated miRNAs using miRecords and Targetscan software. (XLSX)  Click here for additional data file
Genes (28): ADCY2, ADD1, ANXA6, CDH10, CDH11, CDYL, CPEB1, CRHR1, EEF2K, EIF5, ELF1, ESR1, FAF2, FAM20B, FAM222B, FCHSD2, GHR, GOLGA7, GOLGA8B, KLF13, NOVA1, SIRAL2, SLC12A2, SLC16A12, SOX3, SRSF1, TAOK2, TENT4B

Column: pone.0079886.s007.xlsx-Downregulated_miRNAs-Unnamed_65
Caption: **Data S7**  List of predicted targets of differentially regulated miRNAs using miRecords and Targetscan software. (XLSX)  Click here for additional data file
Genes (28): ACVR2A, ADNP, ARG2, C1orf122, CDX2, CEP350, CHCHD3, CRISPLD1, DAZAP2, ENAH, EPHA3, GRID1, HLF, KLF5, NIBAN2, PAK6, PAX6, PGK1, RAB23, SLC25A12, SLC25A4, SMOX, SRSF3, SUPT7L, SYT7, TOGARAM1, TOMM70, UTP14C

Column: pone.0079886.s007.xlsx-Downregulated_miRNAs-Unnamed_66
Caption: **Data S7**  List of predicted targets of differentially regulated miRNAs using miRecords and Targetscan software. (XLSX)  Click here for additional data file
Genes (29): AHNAK, ATXN1, BCL11A, C9orf50, CFL1, CHCHD4, CSNK2A1, DOCK4, ERBB4, ESR1, FLT4, GOLGA8G, H2AX, HLF, MARCKS, PAFAH1B1, PAPPA, PEG3, RSBN1, SLC31A1, SLC43A2, SMARCA5, STAG2, TENT5A, TGFA, TP53INP1, TPP1, ZC3H11A, ZNF543

Column: pone.0079886.s007.xlsx-Downregulated_miRNAs-Unnamed_67
Caption: **Data S7**  List of predicted targets of differentially regulated miRNAs using miRecords and Targetscan software. (XLSX)  Click here for additional data file
Genes (27): BBX, BHMT, BNIP3L, BSDC1, CACHD1, CAMTA1, CHMP2B, CHTF8, CLASP1, CLYBL, DERL2, ETNK1, FAM76B, FBXL20, FNDC3B, HAS3, HMGN3, JADE1, MKX, PCDH17, RAG1, SNX27, SORCS3, SSX2IP, SV2B, TNRC6A, TWF1

Column: pone.0079886.s007.xlsx-Downregulated_miRNAs-Unnamed_68
Caption: **Data S7**  List of predicted targets of differentially regulated miRNAs using miRecords and Targetscan software. (XLSX)  Click here for additional data file
Genes (28): ADGRL2, ATRX, BCL7A, BMP8B, CA10, CAMK2D, CAMK2N1, CHRM1, CLPX, COBLL1, DCBLD2, ETV6, FBXW4, FYCO1, GMPR2, HECTD1, HNRNPU, MAGEH1, NAB1, PCYT1A, PIK3R1, SOX6, SRR, STC1, TAF4, TLL2, TTBK1, UBQLN1

Column: pone.0079886.s007.xlsx-Downregulated_miRNAs-Unnamed_69
Caption: **Data S7**  List of predicted targets of differentially regulated miRNAs using miRecords and Targetscan software. (XLSX)  Click here for additional data file
Genes (29): AEBP2, ALYREF, BCORL1, CNOT7, COPS2, CPD, CYP26B1, DLGAP4, EXTL2, FKBP2, FNDC3B, FUT4, GPBP1L1, HNRNPK, IKZF2, ITGB8, KAT7, MED4, NAA15, PIM2, PITPNA, PNN, RAP1GAP2, SYNGR1, TCEA1, TMEM168, URM1, VCPIP1, YPEL2

Column: pone.0079886.s007.xlsx-Downregulated_miRNAs-Unnamed_70
Caption: **Data S7**  List of predicted targets of differentially regulated miRNAs using miRecords and Targetscan software. (XLSX)  Click here for additional data file
Genes (29): BMPR1A, CDK12, CELSR1, CPD, CREBBP, DENND6A, DOK4, DSEL, GAB2, GNPTAB, HOXB9, IL9R, NR4A3, NSMF, NUP153, PIP4P1, PITX3, PPP1R12A, RABIF, RCHY1, SYPL1, TLL1, TMEM39A, TRPV6, UBE2K, UBE4B, VXN, WAPL, WDTC1

Column: pone.0079886.s007.xlsx-Downregulated_miRNAs-Unnamed_71
Caption: **Data S7**  List of predicted targets of differentially regulated miRNAs using miRecords and Targetscan software. (XLSX)  Click here for additional data file
Genes (27): ACVR2B, AMER1, BMPR2, CAPN7, CSNK1G1, CTCF, DAZAP2, EFNB1, EIF5B, GAB4, GNS, HGF, ILDR1, IP6K1, IQGAP1, JAG1, MCL1, NECAP1, NUDT16, PALLD, PPP1R14C, PRKCB, ROBO2, SYT1, TMEM47, TNPO1, ZFPM2

Column: pone.0079886.s007.xlsx-Downregulated_miRNAs-Unnamed_72
Caption: **Data S7**  List of predicted targets of differentially regulated miRNAs using miRecords and Targetscan software. (XLSX)  Click here for additional data file
Genes (26): AP3S1, C1orf216, CELF2, DCUN1D3, DLGAP4, EIF4G1, EMX1, ERRFI1, GGA2, GPR85, IRS2, KDM4A, KHDRBS2, PAPPA, PCDHA13, PTP4A1, RCCD1, SLC17A6, TCERG1, TMEM260, TOP1, TRPS1, UBE2D3, UTP25, VSNL1, ZMYM4

Column: pone.0079886.s007.xlsx-Downregulated_miRNAs-Unnamed_73
Caption: **Data S7**  List of predicted targets of differentially regulated miRNAs using miRecords and Targetscan software. (XLSX)  Click here for additional data file
Genes (28): BCOR, BTBD3, DAB2IP, DLG2, ELAVL3, EN1, ESRRG, FNIP1, GK5, GLCCI1, GRIA2, HAPSTR1, KBTBD8, KCNJ4, KIAA0408, MIMS1, PCDH19, PDZD2, PHC1, PTPRD, PTPRZ1, TIMM9, UBE2E3, UBE2W, UBE2Z, VPS41, WDR44, WNT8B

Column: pone.0079886.s007.xlsx-Downregulated_miRNAs-Unnamed_74
Caption: **Data S7**  List of predicted targets of differentially regulated miRNAs using miRecords and Targetscan software. (XLSX)  Click here for additional data file
Genes (26): BRPF3, CCDC88A, CD69, COL2A1, DACH1, DOK1, EPC2, FAM117A, FRAS1, GIGYF1, GNB3, HCN1, KCNA1, LIMD2, NXPE4, PABIR2, PCDHA1, PDCD4, RAB21, RAP1B, RIPOR1, SELP, TMEM11, UBFD1, WNK3, ZFAND6

Column: pone.0079886.s007.xlsx-Downregulated_miRNAs-Unnamed_75
Caption: **Data S7**  List of predicted targets of differentially regulated miRNAs using miRecords and Targetscan software. (XLSX)  Click here for additional data file
Genes (26): ARK2C, ATP2B2, CEP57, CPEB3, DAG1, DORIP1, DTNB, FAM3A, FBXO41, GAS2L1, GRIA4, HIPK1, KCNJ2, KLF12, MAPK1, PCDHA10, PCDHA2, SATB2, SLFN13, SOAT1, SOX11, TAFA1, TMSB4X, TP53I11, WT1, ZNF572

Column: pone.0079886.s007.xlsx-Downregulated_miRNAs-Unnamed_76
Caption: **Data S7**  List of predicted targets of differentially regulated miRNAs using miRecords and Targetscan software. (XLSX)  Click here for additional data file
Genes (24): AGAP2, CSMD3, CTTN, DKK2, EGLN1, FGD1, FOXJ2, GRIN2A, HDAC1, HIPK3, HLF, KCNQ3, KIT, KRAS, MMP16, MRPS25, PCDHA12, PXDN, RPS6KB1, SENP1, TOMM20, TSC1, ZC3H12B, ZNF654

Column: pone.0079886.s007.xlsx-Downregulated_miRNAs-Unnamed_77
Caption: **Data S7**  List of predicted targets of differentially regulated miRNAs using miRecords and Targetscan software. (XLSX)  Click here for additional data file
Genes (26): ADGRL1, ATP6V0A2, CABLES1, CYP46A1, DYRK1A, EDEM3, EIF4H, ELAVL4, EML5, FMR1, FRAS1, FRAT1, HBEGF, HIVEP1, HOXA6, KCTD16, KRT9, LBR, MATCAP2, MBNL1, PCDHA13, PPP1R2, RYR2, SEPHS2, UBE2L3, ZIC2

Column: pone.0079886.s007.xlsx-Downregulated_miRNAs-Unnamed_78
Caption: **Data S7**  List of predicted targets of differentially regulated miRNAs using miRecords and Targetscan software. (XLSX)  Click here for additional data file
Genes (27): CELF2, CNTNAP2, DDX5, E2F6, EGR3, EPHA4, FSTL5, FUZ, HDAC4, HNRNPA0, HOOK3, HUWE1, JADE3, KIF5A, LHFPL3, LRRTM3, PCDHA2, PCDHA3, RAG1, SGMS1, SLC20A1, SUN1, TMEM132D, TNRC6A, UFL1, WWP2, ZFHX3

Column: pone.0079886.s007.xlsx-Downregulated_miRNAs-Unnamed_79
Caption: **Data S7**  List of predicted targets of differentially regulated miRNAs using miRecords and Targetscan software. (XLSX)  Click here for additional data file
Genes (27): ALS2, AMOT, CCER1, CNOT6L, CNTN4, EFNB1, EPC2, ETV4, FUT1, GABRA4, HDAC5, HOXB5, HOXC8, IER5, INPP5A, LIMD2, MAPK6, MECP2, MOCS3, PCDHA3, PCDHAC2, PEX5L, RCAN2, SIAH1, SLC44A1, TNRC6B, VAMP3

Column: pone.0079886.s007.xlsx-Downregulated_miRNAs-Unnamed_80
Caption: **Data S7**  List of predicted targets of differentially regulated miRNAs using miRecords and Targetscan software. (XLSX)  Click here for additional data file
Genes (26): CALCR, EIF1AX, ERO1A, ESRRG, FOXG1, FXR1, GOLGA4, GPM6A, GPR180, GTSF1, HELZ, HRNR, IGF1, IGF2BP1, IQGAP3, KLHL24, LIN7C, MARCKS, MPP7, PCDHA12, PCDHA4, RPL28, SLBP, SMAP1, UBE2W, WBP4

Column: pone.0079886.s007.xlsx-Downregulated_miRNAs-Unnamed_81
Caption: **Data S7**  List of predicted targets of differentially regulated miRNAs using miRecords and Targetscan software. (XLSX)  Click here for additional data file
Genes (25): AMMECR1, CBFB, CNEP1R1, ELF1, FBXO33, GDPD5, GRID1, HAS2, HNRNPA2B1, HOXC8, IER5, IKZF2, IP6K1, KMT2C, LMAN2, MMP16, MTFR1, PCDHA5, PIEZO2, SLC17A6, SORCS1, UNKL, YOD1, ZDHHC23, ZNF562

Column: pone.0079886.s007.xlsx-Downregulated_miRNAs-Unnamed_82
Caption: **Data S7**  List of predicted targets of differentially regulated miRNAs using miRecords and Targetscan software. (XLSX)  Click here for additional data file
Genes (24): ARID4A, CHD8, ERLIN1, GLCE, GPR180, HCN4, HDAC4, IRS2, ITGB1, ITPR1, KCNH7, KLHL28, MARCKS, MIB1, MXD4, MYCN, PCDHA6, PGM2L1, RMND5A, SFXN4, SP3, SPARC, TECPR2, YPEL5

Column: pone.0079886.s007.xlsx-Downregulated_miRNAs-Unnamed_83
Caption: **Data S7**  List of predicted targets of differentially regulated miRNAs using miRecords and Targetscan software. (XLSX)  Click here for additional data file
Genes (26): CNOT6L, EYA1, FREM2, GALNT7, GPC4, HDAC8, HIVEP1, JOSD1, KCNA4, KCNH7, KMT2A, LAPTM5, LEPROTL1, LUZP1, MSN, MYO1C, NFIA, PAQR5, PCDHA10, PCDHA7, PIKFYVE, SP4, SPI1, ZC3H4, ZFX, ZNF423

Column: pone.0079886.s007.xlsx-Downregulated_miRNAs-Unnamed_84
Caption: **Data S7**  List of predicted targets of differentially regulated miRNAs using miRecords and Targetscan software. (XLSX)  Click here for additional data file
Genes (27): AASDHPPT, ADAM10, AGFG1, CTCF, DOCK8, EZH2, GOLGA7, GRIA3, HIRA, JUP, KCNIP1, MAT2A, MEF2C, MLEC, MLLT1, MYO15A, NEDD8, NOVA1, PCDHA8, RSRC2, SNAPC3, SP8, THUMPD1, TIA1, TMEM87A, UBE2Q1, ZFY

Column: pone.0079886.s007.xlsx-Downregulated_miRNAs-Unnamed_85
Caption: **Data S7**  List of predicted targets of differentially regulated miRNAs using miRecords and Targetscan software. (XLSX)  Click here for additional data file
Genes (26): ADK, ALKBH5, BLTP2, CEMIP, CENPU, CERS2, CTTNBP2, F13A1, GPM6B, GPX7, GSPT1, KAT7, KCNS3, MDFIC, MORC3, MSL2, NFIB, NR2F2, NSG2, PCDHAC1, RGL1, STAT5B, SYPL2, TUBA1A, YOD1, ZNF740

Column: pone.0079886.s007.xlsx-Downregulated_miRNAs-Unnamed_86
Caption: **Data S7**  List of predicted targets of differentially regulated miRNAs using miRecords and Targetscan software. (XLSX)  Click here for additional data file
Genes (26): ADPRS, AHNAK, ALG11, AREL1, DDX18, EIF5A2, FOXJ2, FRMD6, H3-3B, HIF1AN, IGF2BP2, KCNT2, KIF1B, KMT2C, MMS22L, NDRG1, NFIX, NIPAL2, PAQR9, PCDHAC2, PDE4B, PDK1, SLC38A2, TBC1D15, TENT5A, ZBED4

Column: pone.0079886.s007.xlsx-Downregulated_miRNAs-Unnamed_87
Caption: **Data S7**  List of predicted targets of differentially regulated miRNAs using miRecords and Targetscan software. (XLSX)  Click here for additional data file
Genes (25): ADGRL2, AHRR, ANK2, BCL11A, CRTC3, ENOX2, ERBB4, FANCI, FBXO3, HDAC8, HNRNPUL1, KBTBD2, LANCL3, LHFPL2, MEX3C, MORC3, NHS, NHSL3, NR2F2, PDGFRA, PDSS2, PHTF2, USP47, ZNF770, ZNF804A

Column: pone.0079886.s007.xlsx-Downregulated_miRNAs-Unnamed_88
Caption: **Data S7**  List of predicted targets of differentially regulated miRNAs using miRecords and Targetscan software. (XLSX)  Click here for additional data file
Genes (26): AKT3, ANKFY1, CELSR2, CREG1, FGD4, GCFC2, HIPK1, HOXB4, KCMF1, LMBRD2, LRRC8E, MREG, NCKIPSD, NMNAT2, PCDHA1, PDLIM2, PLEKHA1, PLK2, PMEPA1, PTBP2, RFLNB, SLC2A13, SRRM4, TACC2, TPRG1, ZNRF2

Column: pone.0079886.s007.xlsx-Downregulated_miRNAs-Unnamed_89
Caption: **Data S7**  List of predicted targets of differentially regulated miRNAs using miRecords and Targetscan software. (XLSX)  Click here for additional data file
Genes (25): ABCC5, AFTPH, AGFG1, ANKRD10, CRIPTO, DNAJC27, FGFRL1, GID4, HP1BP3, JADE1, KIF1A, LSM14A, LUC7L2, MAT2A, NCOA1, NPAS4, POU2F2, PPM1E, RAB28, SLC1A2, TAPT1, TMTC4, USP46, ZFHX3, ZNF428

Column: pone.0079886.s007.xlsx-Downregulated_miRNAs-Unnamed_90
Caption: **Data S7**  List of predicted targets of differentially regulated miRNAs using miRecords and Targetscan software. (XLSX)  Click here for additional data file
Genes (25): ACVRL1, AP3M1, ATP2B2, BSN, DDX21, FNDC3B, HYPK, IGDCC3, ITGA5, KBTBD2, KIF21B, KRAS, LUZP1, LYRM7, MAF, MAPK1IP1L, MED1, MGA, NEGR1, NPTN, PRP4K, RANBP10, TENT4A, TNNI2, TRIO

Column: pone.0079886.s007.xlsx-Downregulated_miRNAs-Unnamed_91
Caption: **Data S7**  List of predicted targets of differentially regulated miRNAs using miRecords and Targetscan software. (XLSX)  Click here for additional data file
Genes (26): ALX3, ARF1, BCL2L1, CHSY1, EHD1, FLRT2, FUT8, GPBP1L1, HIPK1, HMGA2, IRF2BPL, KCNS2, KLHL2, LARP1, MAP3K11, MDGA2, MYO1E, NR2F2, PBX2, PPP5C, PTPRG, RANBP9, RAPGEF6, RASL10B, SMOC1, UNC13A

Column: pone.0079886.s007.xlsx-Downregulated_miRNAs-Unnamed_92
Caption: **Data S7**  List of predicted targets of differentially regulated miRNAs using miRecords and Targetscan software. (XLSX)  Click here for additional data file
Genes (23): ANPEP, ATP11B, B4GALT4, BMF, CDK16, CSNK1A1, FRYL, GABRA1, HERPUD2, LDLRAD2, LHFPL3, MAN1A1, MDGA1, MEX3B, NFKBIZ, NPAS3, NTRK1, PRMT8, PTPRT, RASSF5, SRGAP2, SUN2, VDAC2

Column: pone.0079886.s007.xlsx-Downregulated_miRNAs-Unnamed_93
Caption: **Data S7**  List of predicted targets of differentially regulated miRNAs using miRecords and Targetscan software. (XLSX)  Click here for additional data file
Genes (25): AHCYL2, APBA1, ARID1B, BANP, BRD4, CSNK1A1L, FURIN, GALNT13, GIMAP8, KLC1, LDLRAD3, M6PR, MIP, NHS, PAM, PCDH9, PER1, PITX2, PTEN, RFX7, RTN4, SHOX2, TSHZ3, VCP, WASL

Column: pone.0079886.s007.xlsx-Downregulated_miRNAs-Unnamed_94
Caption: **Data S7**  List of predicted targets of differentially regulated miRNAs using miRecords and Targetscan software. (XLSX)  Click here for additional data file
Genes (27): APBB1, ATG12, BCL11B, CAMK2B, DNM3, FUT8, GPM6A, HAND2, JADE2, LDLRAD2, LIMD2, MAPRE1, MINK1, MYO10, NPTX1, PCDH19, PHF21A, PXDN, RASA1, RNF19A, RNF38, SERTAD2, SLC6A1, TENT4B, UBFD1, VPS26A, ZDHHC22

Column: pone.0079886.s007.xlsx-Downregulated_miRNAs-Unnamed_95
Caption: **Data S7**  List of predicted targets of differentially regulated miRNAs using miRecords and Targetscan software. (XLSX)  Click here for additional data file
Genes (25): ARCN1, ARHGEF3, CBFA2T2, CRB2, DNM3, ELL2, FYTTD1, GPATCH2L, HBP1, HHIP, LIMK2, MBD2, MEX3B, MKNK2, NAV3, NUAK1, ONECUT2, PCDH17, PHF20, PIK3AP1, PIP5K1A, PRND, SHANK3, SLN, YWHAH

Column: pone.0079886.s007.xlsx-Downregulated_miRNAs-Unnamed_96
Caption: **Data S7**  List of predicted targets of differentially regulated miRNAs using miRecords and Targetscan software. (XLSX)  Click here for additional data file
Genes (26): ARID3A, CCDC92, CUX2, CYP26B1, FGFR1OP2, FYTTD1, GCC2, GPAT3, HDHD2, MAPK1IP1L, METAP1, MON1A, NCALD, PCGF5, PLEKHA6, PPARGC1A, PTPRA, RNF121, SEMA6D, SORCS1, SPTB, TBL2, TMEM132B, XYLT2, YAF2, ZFX

Column: pone.0079886.s007.xlsx-Downregulated_miRNAs-Unnamed_97
Caption: **Data S7**  List of predicted targets of differentially regulated miRNAs using miRecords and Targetscan software. (XLSX)  Click here for additional data file
Genes (25): ATF5, CDCA7L, GADD45A, GPHN, HELZ, HOXB8, KLHL36, LUC7L2, MAP2, MGA, MMAB, MXD4, NCAN, PCMT1, PPP2CA, PRDM2, ROBO2, SON, ST8SIA5, STK4, TAF10, TEAD1, TRPS1, ZMAT2, ZNF512B
